Paper: PMC10240838
Gene lists read by software from the paper's tables and supplementary files (Rummagene). Names were converted to human gene symbols, whatever the organism studied; row order is not kept.

Column: supp_mcs.a006257_Supplemental_Material.pdf-0-SYMBOL
Caption: Supplemental Material
Genes (161): ABCG2, ADAMTSL4, ADCY10, AFF1, ALLC, ALPI, AMER3, ANKRD17, ANTXR2, ANXA6, ARAP3, ARHGEF10L, ARHGEF11, BDP1, BSN, C4BPA, CAD, CAMTA1, CCDC149, CD244, CDC42BPA, CDV3, CELSR2, CEPT1, CFAP100, CIRSR, COL9A2, COQ8A, CSRNP1, DAAM2, DCDC2, DGKD, DLEC1, DMAP1, DRC11, DST, DYSF, EPAS1, ERBB4, EVA1A, FAP, FARS2, FCGR2A, FLOT1, FLT4, FLVCR1, FRG1, GALNT5, GIGYF2, GLIS1, GPR137B, GPR160, GPR35, GPRIN3, HK3, HMCN1, HS6ST1, HTR4, HTT, IGSF11, INTS3, ITIH4, ITPKB, KCNMB3, KDR, KLF18, KLHL21, LARP1, LRRC41, LRRTM1, MCFD2, MEGF10, MEGF6, MTF1, MUC4, MYRIP, NAIP, NBEAL2, NBL1, NES, NFKB1, NHSL3, NIPAL3, NME6, NMUR2, NOC2L, NSD2, OBSCN, ODC1, OTOP1, PAK1IP1, PAPOLG, PASK, PDE5A, PDE6B, PER3, PLA2G5, PLA2R1, PLCH2, PMS1, POLQ, POTEE, PPP1R12B, PRICKLE2, PTPN23, RARRES1, ROCK2, RORC, RXRB, RYK, SCN10A, SCN11A, SEC13, SEC24D, SELENOP, SETD2, SH3RF2, SLC2A2, SLC44A4, SLC45A3, SLC49A4, SLC8A1, SLC9B1, SMARCAL1, SNRK, SPAST, SPATA21, STAB1, STEAP3, STK10, TADA3, TATDN3, TCERG1, TCHH, TIGIT, TKTL2, TMBIM1, TMEM125, TMEM51, TMEM82, TOMM70, TOPAZ1, TRABD2A, TREM1, TRIM45, TRIM7, TRNP1, TSC22D2, TTN, UBE2QL1, UBXN11, UGT2B11, UNC5A, USP24, UVSSA, WNT4, WRAP73, ZDHHC3, ZNF514, ZNF669, ZSWIM6

Column: supp_mcs.a006257_Supplemental_Material.pdf-1-SYMBOL
Caption: Supplemental Material
Genes (159): ABCD4, ACAD10, ACAN, ADAMTSL1, ADCK1, ADSS1, AMPD3, ANO1, AOPEP, APLP2, ARHGAP1, ARID3C, ASNS, ASS1, AVIL, B4GALNT3, BAZ2A, BNC2, BRINP1, BTBD16, C6orf118, CAMKK2, CAMSAP1, CCDC33, CD9, CDC50B, CDHR1, CDHR5, CEP170B, CIAO2A, CNOT2, COL2A1, CREB3L1, CREM, CRTAC1, CRY1, CTSF, CYFIP1, CYP11B1, DDX23, DDX6, DOCK5, DRC12, DRD4, EIF3A, EML5, ERCC6L2, ETNK1, FAM124A, FAM181A, FAM186A, FAT3, FBXO24, FKBP9, FZD4, GBGT1, GOLGA6L2, GRIN2B, GRK5, HECTD4, HECW1, HIP1R, HNRNPA1, IKZF1, KBTBD6, KLRC3, KRAS, LATS1, LMTK2, MAP3K4, MARK2, MBD6, MED22, MINPP1, MIPOL1, MMRN2, MPC1, MSS51, MUC19, MYO6, NCKAP5L, NDUFC2, NHLRC2, NODAL, NOS1, OPLAH, OR10G9, OR2F2, OR4X2, OS9, PABPC1, PIK3C2G, PIK3CG, PKP3, PLBD2, PLEC, PLEKHG3, PLG, POLR3D, PPP1R16A, PPP3CB, PPP6R3, PRB2, PRSS3, PTCHD3, PTP4A1, PTPN21, PWWP2B, RASGRP2, RCBTB1, REXO4, RNF217, RSBN1L, RWDD2A, SAMD9, SARDH, SCRIB, SCT, SENP1, SERPINA10, SERPINE1, SETD3, SFXN3, SIX4, SLC12A9, SLC13A1, SLC25A13, SLC39A14, SND1, SNX19, SOBP, SPATA31C2, SPTAN1, TAF1L, TAPBPL, TDRD7, TEX36, TMEM117, TMEM132B, TMEM184A, TMEM248, TMEM260, TNFRSF10B, TRRAP, TUBB4B, TUBGCP2, UBN2, VCP, VPS51, VSIG10L2, VWA8, WASF3, WDR37, WHRN, WNK1, XPNPEP1, ZFYVE26, ZNF710, ZNF786

Column: supp_mcs.a006257_Supplemental_Material.pdf-2-SYMBOL
Caption: Supplemental Material
Genes (145): ABCA3, ACSM2A, ADGRG4, AGRP, ALPK2, ATG4D, BAIAP2, BCKDHA, C2CD2, CA5B, CACNA1F, CACNA1G, CACNB1, CACTIN, CBFA2T2, CCNP, CDIP1, CES5A, CFD, CHD2, CILP2, CLDN7, CNGB1, COL5A3, COL6A1, CPAMD8, CRAMP1, CREBBP, DBNDD1, DNAH17, DNMT3B, DOC2A, DRC3, DRICH1, DUS3L, E4F1, EFCAB3, FAM47C, FBF1, FFAR2, FGF22, FLNA, FLYWCH1, GGT7, GPCPD1, GPR50, GPRC5B, GRB2, GREB1L, GSDMA, GTF3C1, GTPBP3, HDAC8, HDGFL2, HELZ2, HIC2, HOXB1, HRC, IDH2, IFI35, IL1RAPL2, INO80C, IRGC, ITGAM, KATNIP, KHSRP, KLHL22, KMT2B, KRTAP9-4, KSR1, LAMA1, LAMA5, LMTK1, LOXHD1, LPCAT2, MAGEE1, MEAK7, MICOS13, MORC3, MRC2, MUC16, MVD, NCLN, NCOR1, NFKBID, NLRC3, NOP56, NUP50, NUP93, NWD1, OGFOD1, OR7C1, OSBPL2, OSBPL7, PIEZO2, PIK3R6, PKD1L2, POLA1, PPL, PPP1R13L, PRCD, PRDM15, PRR12, PUDP, RABEP1, RASIP1, RAVER1, RLIM, RNF151, RTL8C, RYR1, SCML2, SCNN1B, SLC5A10, SLFN12L, SLX4, SMG1, SSX1, SUPT6H, SUZ12, SYNE4, TBC1D17, TMEM121B, TMEM143, TMEM235, TP53, TRIM47, TTYH2, UCKL1, UNKL, VAMP2, WDR18, XAB2, XYLT1, YJU2, ZBTB14, ZBTB7A, ZNF160, ZNF181, ZNF208, ZNF264, ZNF646, ZNF74, ZNF768, ZZEF1

Column: MCS006257May.pdf-3-CAMTA1
Genes (20): AFF1, ARHGEF10L, COL2A1, CREB3L1, DDX6, EPAS1, ERBB4, ETNK1, FLT4, IDH2, IKZF1, KDR, KRAS, LATS1, PABPC1, POLQ, SETD2, SLC45A3, SND1, TRRAP

Column: MCS006257May.pdf-4-Unnamed_4
Genes (6): CHD2, CREBBP, RABEP1, SSX1, SUZ12, TP53
